Source: Rummagene, which extracts columns of genes from supplementary tables. Genes are given as human symbols even where the study used another organism, and not in the table's order.

Genes (92): TMEM120B KCNIP4 SV2C CASZ1 VIPR2 KCNH7 SMYD1 EMC10 PPP1R13B RBM20 RNF207 CORIN TSPAN9 POPDC1 MAN1C1 ANKRD33B ACACB ESRRB CACNA1C KCNQ5 TSPAN32 KCNN2 CDH2 SLC8A1 ALPK3 MYBPC3 CNTN5 CPNE4 CMYA5 RYR2 CPVL MYOM1 SDK2 SPSB4 ENTREP1 CFAP299 MYO18B DPF3 HK2 BMP5 UNC5D CCDC141 CXXC4 ELAVL2 EXTL3 SORCS3 FREM2 JPH2 CUX2 ERBB4 CACNA1D TTN SLC22A23 FHOD3 SLIT3 MTUS2 PFKFB4 CADPS ANKRD30BL PALLD NELL1 HDAC9 UNC45B MYH7 ALPK2 PPFIA4 CACNB2 SORBS2 ACTN2 CTNNA3 ACOXL TNFRSF19 MPPED2 ERC2 CA8 B4GALNT3 ESRRG PPARGC1A BMP7 RRAGD SPHKAP ZMAT4 GPAT3 MYOCD SLC2A1 KIF26B USH2A LDB3 SGPP2 PFKP VWC2 NEBL
Column: elife-107748-supp2.xlsx-Sheet1-Cluster_2; elife-107748-supp2.xlsx-Sheet1-Cluster_2

Genes (95): TPM1 PLCXD3 DES TNNT2 PLEKHA2 SORBS2 FITM1 SLC4A3 SLC27A6 COX6A2 MYL7 LMOD2 C10orf71 CACNB2 COBL ENO3 MLIP TXLNB PIP5K1B TRIM63 HSPB7 CSRP3 FGF18 GPAT3 CMYA5 TNNI3 MYL3 LRRC10 FGF12 EEF1A2 HOPX SGCA CRYAB RBM20 MYBPC3 RRAD MYL9 ACTN2 GMPR PDK4 CKM PGAM2 LRRC2 PNCK RASD1 CHCHD10 MASP1 CKMT2 MYH7 TTN PPP1R3C MYOM1 TCAP FN3K RYR2 MYL4 PPARGC1A PDLIM5 FHOD3 DUSP26 FHL2 LDB3 FABP3 SLC8A1 LMOD3 CPVL FBXO40 B4GALNT3 CYP2J2 JPH1 NR4A3 INPP4B CTNNA3 PPP1R12B PLN RBM24 RILP SLC25A4 CASQ2 STRIP2 CDK18 VIPR2 ACTC1 RETREG1 TNNC1 ANKRD1 IRX3 LPL MYH7B KIDINS220 TNNI1 MYL2 POPDC2 MYPN AKAP6
Column: elife-107748-supp2.xlsx-Sheet1-Cluster_6; elife-107748-supp2.xlsx-Sheet1-Cluster_6

Genes (98): SLC9A9 NABP1 FAM20A ZNF267 RTN1 PSTPIP2 SARNP DSE CD14 CD83 RBM47 SNX10 RAB20 CD44 LYN PID1 MYO5A ETS2 F13A1 CTSL SAT1 FMN1 P2RX4 ZEB2 MPP1 P2RX7 IL6R GSAP PILRA PTK2B MSR1 CHST15 CSF2RA ADAP2 DISP1 SEMA6B ALCAM STAB1 ARL4C PGD CYRIB NPL PPARG TYMP MAP3K8 TAOK3 SRGN SH2B3 RFFL SLC16A10 VAV3 PFKFB3 IQGAP2 SAMSN1 ME1 ALOX5 ZFYVE28 RUNX1 CSF1R LPXN LCP1 ARHGAP18 ARRB2 RHBDF2 SLC43A2 CTSB ABCA1 DMXL2 NAMPT THBS1 FERMT3 MRC1 SGPP2 LAPTM5 DOCK4 MCTP1 SLC39A8 DOCK2 CD163L1 DRAM1 PLAUR TNFRSF1B KCNMA1 DDX60L MYO1F STON2 RNF144B CPM TBXAS1 SLC1A3 SOD2 ATP8B4 ACSL1 TNFAIP3 SMAP2 AMPD3 GCLM HAVCR2
Column: elife-107748-supp2.xlsx-Sheet1-Cluster_10; elife-107748-supp2.xlsx-Sheet1-Cluster_10

Genes (91): FAM241A C3orf52 KLF7 CDH13 NOCT PVR TBC1D30 PTPRB VWF SHROOM2 IL18R1 SP100 TNFRSF10B NFKBIA ETS1 SNRK GLIS3 RAPGEF5 CEACAM19 DOCK9 ADGRL4 TEAD4 SLC7A1 EMP1 RELB CFAP161 BMP6 PIK3R3 TMEM255B SHANK3 DUSP6 USP12 ADGRF5 SYNJ2 ICAM1 PNP PELI1 RASGRF2 HIVEP2 ARSJ KLF9 BTNL9 SPSB1 TNFAIP3 CCL2 RALGAPA2 GCH1 SOD2 PTGS2 CLIC2 SLC7A2 ADCY4 CYP1B1 LIMK2 GPRC5A PLEKHG1 PLPP3 SH3RF3 PTPRE SERPINE1 PITPNC1 ASRGL1 PALM2AKAP2 MCTP1 PLXNA2 UPP1 ADAMTS9 C2CD4B BMAL2 TLL1 SLC9B2 RHOJ RPGR SHROOM4 STC1 RNF19B SSH1 ST6GALNAC3 KLF4 NFKB1 SNTG2 B4GALT5 PTHLH MAFF F5 ANO2 EVA1C PARP14 WNT2B SASH1 CRACDL
Column: elife-107748-supp2.xlsx-Sheet1-Cluster_14; elife-107748-supp2.xlsx-Sheet1-Cluster_14

Genes (98): CFH EPHB6 KRT18 BNC2 EFEMP1 HTRA1 PLEKHH2 CGN WT1 TNNT1 SPOCK2 CLDN15 RERG ALDH1A2 CDON PPL RARRES2 CCNYL1 GAS6 BCHE SFRP5 AMHR2 TM4SF1 PLLP SEMA3C CCDC80 GPM6A ARFGEF3 NHERF1 C1R PTPRF ITLN1 BNC1 SBSPON SMOC2 ANKRD29 MYRF VSIR CBLN2 LAMA3 KANK4 SERPING1 PCLO MME DLGAP2 SEMA3B FZD7 BST1 KRT8 FGF9 RHPN2 PTGS1 CDH3 NTNG1 NPNT LRAT CYP26B1 KRT19 IGFBP5 S100A10 DSC3 EZR CXADR TLL1 NXPH2 WWC1 FLRT3 RASSF7 TOB1 NMU LRP2 SULF1 ANXA3 IGFBP6 PDPN REC8 TUFT1 ARL4D DPP6 RARRES1 RDH10 CRACDL DRC11 MMP28 TRNP1 PERP PTK2B ADAMTS5 TBX18 PARD6B TFPI2 HHIP BICDL1 PKHD1L1 PTPRQ REEP1 MEDAG CDH20
Column: elife-107748-supp2.xlsx-Sheet1-Cluster_16; elife-107748-supp2.xlsx-Sheet1-Cluster_16

Paper: PMC13299597
